Paper: PMC12771607
Source: Rummagene, which extracts columns of genes from supplementary tables. Genes are given as human symbols even where the study used another organism, and not in the table's order.

Column: ECE3-16-e72851.nxml-TABLE_4-Gene; ECE3-16-e72851.nxml-TABLE_5-Gene
Genes (5): MAL, POMT1, SARM1, TICAM1, TRAM1
